Paper: PMC11602463
Source: Rummagene, which extracts columns of genes from supplementary tables. Genes are given as human symbols even where the study used another organism, and not in the table's order.

Column: Supplementaryfile1.docx-1-annotation; Supplementaryfile1.docx-2-BAG_domain
Genes (5): BAG6, BAG5, BAG4, BAG2, BAG1
